Paper: PMC8259938
Gene lists read by software from the paper's tables and supplementary files (Rummagene). Names were converted to human gene symbols, whatever the organism studied; row order is not kept.

Column: ott-14-4005.nxml--Target
Caption: **Table 1**  CircRNAs and Their Targets in the Regulation of Glucose Metabolism in CancerGULT1GULT3HK1HK2PKPKM2LDHAPDK1PDK2PDK4C-MycENO1HIF-1aEMTCircHIPK3
Genes (9): A4GALT, ENO1, HK1, HK2, LDHA, PDK1, PDK2, PDK4, PKM
